Paper: PMC11303708
Gene lists read by software from the paper's tables and supplementary files (Rummagene). Names were converted to human gene symbols, whatever the organism studied; row order is not kept.

Column: 41467_2024_50999_MOESM1_ESM.pdf-6-Antibody
Genes (8): CD86, PTPRC, CD8A, MRC1, CD4, CD44, CD80, SELL
